Paper: PMC12337946
Source: Rummagene, which extracts columns of genes from supplementary tables. Genes are given as human symbols even where the study used another organism, and not in the table's order.

Column: po-9-e2500434.nxml-TABLE_1-Gene
Genes (10): ERBB2, SGK1, ATM, EGFR, RB1, KMT2D, MED12, STAG2, NFE2L2, EP300
